Paper: PMC11915069
Source: Rummagene, which extracts columns of genes from supplementary tables. Genes are given as human symbols even where the study used another organism, and not in the table's order.

Column: jamanetwopen-e250917-s001.pdf-0-Gene
Genes (34): ACTA2, APC, APOB, BMPR1A, BRCA1, BRCA2, LDLR, MAX, MEN1, MLH1, MSH2, MSH6, MYH11, NF2, PALB2, PCSK9, PMS2, PTEN, RB1, RET, SDHAF2, SDHB, SDHC, SDHD, SMAD3, STK11, TGFBR1, TGFBR2, TMEM127, TP53, TSC1, TSC2, VHL, WT1

Column: jamanetwopen-e250917-s001.pdf-1-Gene
Genes (34): ACTC1, ACVRL1, BAG3, CALM1, CALM2, CALM3, COL3A1, DES, DSC2, DSG2, DSP, ENG, FBN1, FLNC, GLA, KCNH2, KCNQ1, LMNA, MYBPC3, MYH7, MYL2, MYL3, PKP2, PRKAG2, RBM20, RYR2, SCN5A, TMEM43, TNNC1, TNNI3, TNNT2, TPM1, TTN, TTR
